Paper: PMC5320423
Gene lists read by software from the paper's tables and supplementary files (Rummagene). Names were converted to human gene symbols, whatever the organism studied; row order is not kept.

Column: jrd-63-001.nxml--Molecule
Caption: highlighted the molecules participating in the sperm-oocyte fusion on the sperm side (summarized in **Table 1**)  Sperm molecules involved in sperm-oocyte fusionADAM2α-L-FucosidaseBPICalpainsCRISP1CRISP2ERp29IZUMO1SLLP1SPACA6SPESP1TSSK6
Genes (9): BPI, CRISP2, SPACA3, SPESP1, ADAM2, SPACA6, IZUMO1, CRISP1, TSSK6
